Paper: PMC12708317
Source: Rummagene, which extracts columns of genes from supplementary tables. Genes are given as human symbols even where the study used another organism, and not in the table's order.

Column: fvets-12-1721300.nxml-Table_2-Gene_name
Genes (12): CAT G6PC1 GPX1 GPX4 HMOX1 NQO1 PC PCK1 PCK2 SCD SLC27A1 SREBF1
